Paper: PMC6350310
Gene lists read by software from the paper's tables and supplementary files (Rummagene). Names were converted to human gene symbols, whatever the organism studied; row order is not kept.

Column: 12014_2019_9224_MOESM2_ESM.xlsx-Enriched_functions-Unnamed_5
Caption: majority protein ID for each identification is given, for further IDs see Additional file **2**  Additional file 2. Complete list of identified proteins including UC/Healthy ratios and p-values, lists of gene ontology term enrichments, enriched functions discussed in the article and their proteins
Genes (442): AACS AARS1 ABAT ABCB1 ABCB11 ACAA1 ACAA2 ACAD8 ACADSB ACADVL ACAT1 ACAT2 ACLY ACO2 ACOX1 ACOX3 ACSL1 ACSL3 ACSL5 ACSM3 ACY3 ADA ADH1C ADH6 AHCY AIP AKR1B10 AKR1C1 AKR1C3 AKR1D1 AKR7A3 ALDH1B1 ALDH2 ALDH6A1 ALDH7A1 ALDH9A1 ALOX15 ANKS4B APOA1 APOA2 APOC3 AQP8 ARFGAP1 ASNS ATP2A2 ATP5F1C ATP5F1D ATP5ME ATP5MG ATP5PD ATP5PF ATP5PO ATP6V0D1 ATP8B1 AUH AZU1 BAG1 BAG2 BCAP31 BCAR1 BCAT2 BCKDHA BCKDHB BDH1 BDH2 BPI BST1 CA1 CA12 CA4 CAMP CANX CAPN1 CAPN2 CAT CCDC47 CD19 CD36 CD38 CD40 CD79A CD81 CERT1 CKAP4 CLN5 CNDP2 COL1A1 COL1A2 COL3A1 COL5A1 COL5A2 COL5A3 COMT COQ7 COX15 COX4I1 COX5A COX5B COX6A1 COX6B1 COX6C COX7A2L COX7B COX7C COX8A COXFA4 CPT1A CPT2 CRYZ CS CTH CTSG CUL1 CXXC1 CYBA CYBB CYC1 CYCS CYP27A1 CYP2S1 CYP4F12 CYP51A1 CYP7B1 DAD1 DBI DBT DDC DDOST DDRGK1 DEFA1 DEFA4 DERL1 DERL2 DERL3 DLAT DLD DLST DMAC2L DNAJA2 DNAJB1 DNAJB11 DNAJB12 DNAJB2 DNAJC1 DNAJC10 DNAJC3 DNAJC5 ECH1 ECHS1 EDEM2 EHHADH EIF2AK2 EIF2B5 EIF2S1 EPHX2 ERN2 ERO1A ERP44 ETFA ETFB ETFDH FABP1 FABP2 FABP3 FABP4 FABP5 FABP6 FDX1 FDX2 FDXR FH FLOT1 GANAB GCDH GCLC GCLM GET3 GFPT1 GGT5 GK2 GOSR2 GSK3B GSTM1 GSTM2 GSTM3 GSTP1 GSTT1 GSTZ1 HAAO HADH HADHA HADHB HERPUD1 HIBADH HIBCH HMGCL HMGCS1 HMGCS2 HPGDS HSD11B2 HSD17B10 HSD17B11 HSD17B12 HSD17B2 HSD17B8 HSP90AB1 HSPA2 HSPA4L HSPA6 HSPBP1 HSPH1 HYOU1 IDH2 IDH3A IDH3B IDO1 IKZF3 IL4I1 IVD JMJD7 KYAT1 KYNU L2HGDH LCK LIME1 LMAN1 LMAN2 LMNA LUM LYN MAN1A1 MAN1A2 MAOA MAOB MAP3K5 MAPK1 MAPK8 MAPK9 MAT2A MAT2B MCCC2 MCEE MDH2 MECP2 MECR MGST1 MGST2 MGST3 MIF MMP2 MMP3 MMP8 MMP9 MMUT MNDA MPO MT-CO2 MT-CYB MT1F MT2A MYBBP1A MYDGF MZB1 NAT1 NCEH1 NCF2 NCF4 NCKAP1L NDUFA10 NDUFA11 NDUFA13 NDUFA2 NDUFA3 NDUFA5 NDUFA6 NDUFA7 NDUFA8 NDUFA9 NDUFAB1 NDUFAF1 NDUFAF2 NDUFB1 NDUFB10 NDUFB11 NDUFB3 NDUFB4 NDUFB5 NDUFB6 NDUFB7 NDUFB8 NDUFB9 NDUFC1 NDUFS1 NDUFS2 NDUFS4 NDUFS5 NDUFS6 NDUFS7 NDUFS8 NDUFV1 NDUFV2 NDUFV3 NFATC2 NGLY1 NNMT NPLOC4 NQO1 NSDHL NSFL1C OGDH OPLAH OS9 P4HB PAPSS1 PAPSS2 PC PCCA PCCB PCK1 PCK2 PDHA1 PDHB PDHX PDIA5 PDIA6 PEPD PIK3CD PIK3R1 PLAA PLCG2 PLEKHA1 PLTP PPP2CB PPT1 PREB PRKCB PRKCSH PRTN3 PTGS1 PTPN1 PTPN6 PTPRC RAD23A RAD23B RBP1 REL RFTN1 RPN1 RPN2 RRBP1 RXRB S100A12 S100A9 SASH3 SCO2 SCP2 SDHA SDHAF2 SDHB SDHC SDHD SEC13 SEC23A SEC23B SEC24A SEC24B SEC24C SEC24D SEC61A1 SEC61B SEC61G SEC63 SEL1L SHC1 SIL1 SKP1 SLC26A2 SLC27A2 SLC27A4 SLC35B2 SLC35B3 SLC35D1 SOD2 SPCS1 SPCS2 SPCS3 SRPRA SRPRB SSR1 SSR3 SSR4 STS STT3B STUB1 SUCLG1 SUCLG2 SULT1B1 SYK TBL2 TBXAS1 TIRAP TLN1 TMX3 TMX4 TPMT TPP1 TRAF2 TRAM1 TUSC2 TXNDC11 UBA5 UBE2D3 UBE2E1 UBE2E3 UBE2G1 UBE2J1 UBE4B UBQLN1 UBQLN2 UBQLN4 UBXN6 UFC1 UFL1 UFM1 UGDH UGGT1 UGP2 UGT2A3 UGT2B7 UQCR10 UQCRB UQCRC1 UQCRC2 UQCRFS1 UQCRQ USP19 VAPB WARS1 WARS2 WFS1 WIPI1 YIF1A

Column: 12014_2019_Article_9224.nxml--Gene_names
Caption: UC and healthy tissue differed strongly, as shown in Fig. 1. We present the **2**  20 proteins with highest abundance increase and decrease, respectively, in UC patients as compared to healthy controlsKIF26BS100A8CAMPS100A9S100A12DEFA1LTF;HEL110PRTN3NGAL;LCN2ELANE;ELA2AZU1CRISP3MPOBPIRPL14LYZMZB1IGHV1-69-2FCN1HMGCS2FABP1HSD17B7;hCG_2024989SLC26A2TNFAIP8L3HEL-76;CA2HEL-S-134P;SELENBP1PKIBSLC26A3;DKFZp686P10213UGT2A3CTRCHAPLN3CLCA1FUCA1PLA2G1BUGT2B17;UGT2B15AQP8OGNCDH17ADH1C
Genes (30): ADH1C AQP8 AZU1 BPI CAMP CDH17 CLCA1 CRISP3 CTRC DEFA1 FABP1 FCN1 FUCA1 HAPLN3 HMGCS2 KIF26B LYZ MPO MZB1 OGN PKIB PLA2G1B PRTN3 RPL14 S100A12 S100A8 S100A9 SLC26A2 TIPE3 UGT2A3

Column: 12014_2019_9224_MOESM1_ESM.docx-2-Gene_names
Caption: The baseline characteristics are shown in Table **1**  Additional file 1. Detailed method descriptions, additional figures and tables, mapping of metabolic pathways
Genes (16): AZU1 BPI CAMP CRISP3 DEFA1 FCN1 KIF26B LYZ MMP8 MMP9 MPO PRTN3 RETN S100A12 S100A8 S100A9

Column: 12014_2019_9224_MOESM1_ESM.docx-3-Gene_name
Caption: The baseline characteristics are shown in Table **1**  Additional file 1. Detailed method descriptions, additional figures and tables, mapping of metabolic pathways
Genes (5): SEC11A SEC11C SPCS1 SPCS2 SPCS3
